Paper: PMC9983329
Source: Rummagene, which extracts columns of genes from supplementary tables. Genes are given as human symbols even where the study used another organism, and not in the table's order.

Column: NIHMS1863367-supplement-2.xlsx-Fig1J-K-Symbol
Caption: findings of this study are available within the paper, the supplemental information, and the **Data S1**
Genes (806): DEPP1, ARSG, COL1A1, MCCC1, PRSS16, PLA1A, MSRB3, CHPF2, STC1, ESRP1, LAIR2, MEGF10, ANTXR1, VGF, ARSI, PLAUR, BMP6, FKBP9, POFUT4, FLT3LG, MAMDC2, RNPEP, BOC, ID1, CDCP1, ITGB3, CASP4, SUMF1, C1QTNF4, FKRP, PSORS1C2, GABRA2, PON3, EPHA3, IGFBP5, ENTPD6, ANGPTL4, VKORC1, OLFML3, LGI4, CTSW, INHBB, THSD7A, ISLR, LY6K, QSOX1, MMP28, BST1, NPIPB15, CNDP1, GPD2, LCN2, COL12A1, ATG2A, FURIN, KLK12, IDE, CAPG, MMP8, TIMP1, NPTXR, CLEC2B, DEAF1, WNT10A, HSPB6, UGGT2, RTN4RL1, SERPINB2, FST, ADAMTSL5, SAP30, F5, ANTXR2, ST3GAL2, CPXM1, VCAN, OSTN, LAMB3, GBP1, CA11, ARSA, AGK, BMAL1, SOSTDC1, ACE, MFAP3, TOR1B, C1QTNF5, PRELP, PLAC9, ANKDD1A, IL17D, CD8B, TFF3, TNFRSF11B, SARM1, PXDN, C2CD2, DPEP3, WNT4, ST8SIA6, ZP3, B4GALNT1, MRPL2, LY6E, MFAP2, SCRG1, PTGDS, CCDC80, SPRING1, CXCL16, CTSZ, B4GALT5, IGFL4, MSRB2, SDC4, GLB1L, CHST1, CES1, ASAH1, EFNA2, PTPRS, B3GNT8, OLFML2A, IGFLR1, MMP24, CNMD, SEMA3B, CXCL3, IDS, CXADR, EGFL6, ADAMTS10, ST8SIA2, DAG1, MMP3, CPB1, WFDC3, PGF, CTSB, PLOD1, PON1, SBSPON, PPIB, SMOC1, COL21A1, MIA, PLA2G7, EMCN, ERO1B, SCGB3A1, DMRTA2, ADAMTS8, PIK3AP1, PTPRD, COL18A1, KDR, APOC1, CCL5, GALNT2, EMILIN3, RSF1, SELENON, ITFG1, PROK2, IL17RE, GALNTL6, MDK, HBEGF, UXS1, SERPINH1, PRB1, CCL2, ST6GALNAC5, KIAA0319, MGP, PRB2, WNT10B, C1orf198, HCRT, TMEM25, NOTUM, ADM, EREG, HSP90B1, GREM1, OC90, MXRA7, ADAM12, PTPRZ1, PRTN3, KAZALD1, ESM1, BMP2, LYPD1, LTBP3, ANXA1, FGFBP3, ST3GAL4, CD44, OAF, FGL2, FAM20C, EPHA10, HTRA1, COL3A1, SECTM1, EMID1, LAMC3, CST3, HAPLN1, TNFRSF25, COL4A2, COL28A1, EBAG9, BMP1, LFNG, ZNF34, PVR, VSTM1, NUCB1, GLIPR1, RCN2, CLEC11A, CD40, ISM1, EGFLAM, ZP1, CNPY3, PTHLH, CFD, USP11, CHADL, VWCE, IGF2, GPC4, DNAJC3, MMP16, TGFBI, PDIA2, OSMR, BGLAP, PTK7, THPO, IL1RAP, VEGFA, VTN, CYP26B1, NTNG2, CHST11, RNASET2, RNASE1, BMP8B, ELN, NAXE, F12, DNASE2B, NCAM1, P3H4, ANGPT1, KLK6, ERFE, FAM3C, CLN5, IL7R, CBLN4, IFNLR1, EDEM2, EMILIN1, CST7, IL18R1, CTSV, POFUT1, GALNT15, IGSF10, ADAMTSL2, NDUFS8, PCSK1, SEL1L, RDH5, TRABD2A, CHID1, CTSC, SPMIP8, LTBP4, PPIC, TMEM52, EXTL1, F10, LOXL2, CD160, IGFBP2, FGF1, TUB, CEACAM1, EPDR1, DNAJB9, FDCSP, GALNT10, POSTN, RCN3, FAP, PRSS22, ADAMTS7, FGFBP2, ACVRL1, CRISPLD1, NXPH4, LAMA5, MMP17, ADAMTS9, THEM6, GALNT12, CPN1, TRABD2B, SFRP1, RAB26, COL2A1, GZMM, C19orf47, CRELD1, PCOLCE, CHPF, DHRSX, ENPP5, BMP8A, ABHD18, SMPD1, UTY, IGIP, LRPAP1, NAMPT, MT1G, SPP1, SCG5, OVGP1, WFDC10B, OLFM1, CLPSL2, NECTIN4, PRRT3, LOXL4, H6PD, KNDC1, COL19A1, OSCAR, LAT2, GPR162, COL7A1, WDR25, IL1R1, THBS1, EGFL8, IGFBP6, ACVR1C, NDP, MMP10, DKKL1, SNTB2, ENOX2, LIFR, CXCL8, BMP4, CD14, CHAD, PDIA3, CTSA, DHX8, PI15, MELTF, ENPP2, EDIL3, KITLG, CXCL6, ADAM10, ZNF570, NOA1, COL6A2, PDZD8, SNORC, PLAU, C1orf54, CTSF, TNFSF13, KLK8, IGLON5, TRIM28, SMIM31, NMU, VASH1, FGF7, PAEP, TMPRSS2, MANF, ANG, P3H2, HAPLN4, PAPLN, IL16, ANGPTL2, DHRS4L2, ECRG4, MPO, SCPEP1, PTX3, PDGFRA, TPP1, COL6A3, ACACB, AZGP1, PRSS36, TFPI2, OS9, FAM24B, HGF, PCSK5, FBLN1, LGALS9, C1orf56, WFDC1, BTC, RCOR1, NTS, CHL1, PMEPA1, COL15A1, NID1, TULP1, NPFFR2, TNFSF12-TNFSF13, B2M, NT5C3A, CSF2RA, SUMF2, CKLF, LGI2, PRL, NRTN, TOGARAM1, CEMIP, GLCE, FBLN2, CFAP65, TRIM24, COL5A3, TGFA, APOD, SEMA3D, TULP2, IL6, STATH, KIFC2, SPINT1, LEAP2, LAMB2, TNFSF14, CXCL2, LGALS3BP, CTSO, APOO, RTN4RL2, APOL1, MFNG, B4GALNT3, CTSD, OGN, IGFBPL1, SERPINF1, RLN2, RGCC, MST1, NUCB2, IL11, LYPD6B, CYP2A13, CCER2, SCG2, ALCAM, HSD11B1L, TOR3A, FSTL5, NENF, FAM78A, GAL, C2, VPREB3, MMP2, ADAMTS5, CTSK, S100A13, SDC1, GALNS, PI3, NECAB3, PRAC2, CADM3, CTBS, NT5E, ATAT1, TNFSF10, NBL1, COL8A1, GSDMD, MUC5B, SPOCK2, ADM2, ACP6, FAM3B, TSKU, HLA-C, GALNT6, P4HA1, LTBP2, ITIH5, PRNP, ACHE, LIF, COL9A3, CXCL10, COL16A1, NXPE3, TNC, SNTB1, STX1A, LGALS3, ADAMTS1, IL17RC, COL9A1, SERPINA5, ARSJ, CCL20, B3GNT7, CPXM2, VWA1, IL23A, COCH, ADAMTS12, C2orf66, POMC, NTM, MET, AKR1B10, C1QTNF2, STOML2, SOD3, GPC6, FTCDNL1, CD163L1, HTRA3, C7, CALR, GPC2, FLT4, TNFRSF1A, PRSS23, APOA1, RCN1, LAMA2, EDEM3, COL22A1, ST6GALNAC6, MFGE8, LYG1, SFRP2, SEMA3E, CFH, LACTB, SEMA3A, COL11A1, GFER, IL1A, RARRES1, IDUA, BCKDHB, ADAMTSL4, CCDC3, CCL3, AVP, PODN, CYP2J2, MMP1, ENHO, PCOLCE2, IL17RA, ADAMTS17, MEX3C, CILP2, COL24A1, PRSS53, PRDX4, ENPP3, CHSY3, ASGR1, COG3, FBN2, CNPY2, LOX, LAD1, COL26A1, CD8A, CLCF1, LDLRAD2, RDH13, TIMP3, LGALS1, MGAT3, POGLUT1, GDNF, FAM20A, HHIPL1, PIBF1, AZU1, ENPP1, LEFTY2, GSN, COL4A1, WNT9A, NID2, SERPING1, LRCOL1, PRCD, MTCL2, IGFBP7, RAB36, TCN1, NPB, SAA1, DHRS11, ALPL, ANGPTL6, CNTN1, CD6, TXNDC16, CTSH, SERPINA3, GBA1, GPX3, C1QTNF12, ADAMTS13, CTHRC1, EPHA8, TGFB1, IL6R, SLIT2, CD59, MINPP1, TNFRSF1B, APOC2, ACP2, PRR4, FJX1, LRP8, PIGT, CPQ, FSTL1, RBP4, SERPINI1, TINAGL1, ENDOD1, BMP7, IGFBP4, GAS6, CUTA, SPOCK1, DKK1, DDR1, THSD1, KCP, GAL3ST1, EHMT2, C4A, HAPLN3, ERLIN1, ANXA2, APLN, OXCT1, LPL, C1QTNF6, CYTL1, INHBA, SERPINE2, TMX2, SFRP5, ICAM4, COLEC11, DEFB124, HTN3, F7, HNRNPA2B1, CSGALNACT1, TDP2, SELENOM, FKBP10, CABLES1, CSN1S1, ISG15, HTN1, FNDC5, FN1, QPCT, VSTM4, RARRES2, ACP7, FBN3, HMGB2, PRSS3, GPC3, MDGA1, LIPA, IL1B, LTBP1, ADAMTS14, PRSS35, PRSS12, ADAM8, PXYLP1, MEGF6, ITIH6, PNPLA4, PTPRF, KIRREL2, ACP3, C1QL4, HEXA, CD24, IGFBP3, SNED1, GRIK2, PLBD1, CSF1, B3GAT1, WNT5B, SCARF1, DNASE1L1, FGFR3, APOM, BCHE, HSPG2, ARHGAP6, COL1A2, OXT, SVBP, LAMC1, LOXL3, WNT6, TREM1, GHDC, COL14A1, GLB1L2, IL17RB, CTF1, ADAMTS4, UCN2, LYPD6, BGN, MANEAL, SLPI, OTOGL, KREMEN2, ZNF488, TMED4, TNXB, NPS, BTBD17, CYP2A6, CARNS1, ERVMER34-1, MATN2, PKDCC, PTGS2, NME3, GALC, NXPH1, ERP27, CXCL1, CHRDL1, CPVL, GP6, BCAN, SERPIND1, ENDOG, PMEL, GANAB, CES4A, FCRLA, CHSY1, ACP5, NFE2L1, COL8A2, WNT11, QPRT, ULBP2, CTSS, THBS2, LAMA4, FRZB, GDF15, RNLS, PSAP, EGFL7, LNPEP, MEST, WFDC2, PRRT4, IRAK3, CHRD

Column: NIHMS1863367-supplement-2.xlsx-Fig6C-Unnamed_1
Caption: findings of this study are available within the paper, the supplemental information, and the **Data S1**
Genes (19): FRZB, OSTN, IGFBP7, ANGPTL2, INHA, CFD, CFB, C3, ACE, ANGPTL7, SAA1, GALNT15, IGFBP4, C4B, SCGB3A1, IGFBP3, DKK3, APOD, LCN2
